Paper: PMC5811326
Source: Rummagene, which extracts columns of genes from supplementary tables. Genes are given as human symbols even where the study used another organism, and not in the table's order.

Column: v1.xml-Table-1-Gene
Genes (8): MX1 IFNL1 IFITM1 IFNL3 ISG15 CXCL10 RPS11 IFITM3
